Source: Rummagene, which extracts columns of genes from supplementary tables. Genes are given as human symbols even where the study used another organism, and not in the table's order.

Genes (314): MED31, ATP6V1G1, PITPNM3, ACBD4, FBXL19, SIM2, SPTY2D1, LPIN2, USP7, SLC35F2, PSMD12, TSPAN9, PISD, CBX4, AP1B1, IKBKG, DUSP14, TVP23A, SAMD10, CEP126, ARL2BP, TANGO2, KLC2, PDHX, PPFIA3, PITRM1, NF1, MYO5A, ZNF574, UBE2L3, G6PD, TRIM69, USP10, ENOX1, SLC25A23, UBL3, PARN, FASN, DNAJC5, CKAP2, ALOXE3, MPP1, MEX3B, CA4, TCF25, FANCF, XBP1, SS18L1, NUP50, TTI1, WDHD1, ZNF575, TCEA2, MINAR1, AARS1, SLK, FOXK2, CAPN1, FXYD6, PANK1, ALPK3, FSIP1, SIAH3, RRAGA, CAPN12, DMWD, THYN1, NDN, MAP1LC3A, SERGEF, SUCLA2, BCAS4, MAP2K1, BCR, CDC6, TM6SF2, TAMALIN, DLGAP4, ARL4D, ZNF416, ZBTB45, HYLS1, ANXA11, MED26, BAHD1, ATF5, SV2B, ZNF556, HCN2, TBC1D10C, PMEPA1, SYT13, C12orf75, SLC16A8, MTFMT, AMN, NSDHL, CHRDL2, ACOT4, HERC1, TRHDE, FDX2, LDAF1, MYO5B, SPRYD4, SEC61A2, TMEM184B, MARK2, IL17RA, NKRF, FBXL16, CPEB1, AURKA, TSPAN7, GAS7, THY1, TMPRSS9, CELF5, PIP5KL1, DCAF12L2, ECSIT, FMNL1, PDCD7, OTUB1, HYOU1, RSPH14, STS, PDZD7, KLHL34, AMIGO2, KCNC3, LPCAT4, RTBDN, HAPLN4, HSDL1, DYRK1B, ZNF267, DENR, COCH, SNPH, CUL2, NTHL1, MAGIX, GUCY1A2, BAAT, PTPN20, DIRAS2, ISLR2, ITGA3, OTUD7A, PLEKHA5, ORC6, SCML2, AHSA1, DDA1, RNF24, GRIA4, ZNF875, SLC2A3, PIGS, IRGQ, BTBD1, MAP3K10, UBR7, NOMO1, RPH3A, EML1, EIF2S1, MEAK7, ME3, CACNG4, C14orf132, AGAP4, ARVCF, GBF1, ZNF30, CCSER2, EFR3A, GDPGP1, CHTF8, TMEM117, INCENP, ARIH1, ACAD8, SLC38A6, RBM20, TRAPPC6B, USP27X, ARSG, GRIN2B, QTGAL, INSM1, FBXW8, TMEM132A, DCX, SLC7A1, SEH1L, EXOSC2, MAP2K5, RAE1, PANX1, HEXIM1, KRT18, ZNF587B, LRRC28, TRAPPC2, PTGES3, ARHGEF25, FAM117A, SLC8A3, H2AJ, NRIP2, MASTL, SIK2, FLCN, UNC13A, OSBP2, CCDC91, ATRNL1, GNRH2, ZNF248, PTGIS, LOC102724594, CES3, RALGAPA1, RRM1, RRP7A, KIAA0513, RNF152, NUDT14, TPM1, ENDOV, PALM3, KSR2, ERCC6L2, TVP23B, SCAI, CFAP119, SBNO1, COL13A1, RAD51, GABRQ, FAHD1, PDCD11, RTN1, CRHR1, SYNGR3, BRI3BP, SHC2, PIWIL4, CHRNA5, WDR74, C1QTNF4, UBE2I, VPS26B, PROSER3, ZNF382, DRG2, TSPOAP1, RTL6, RANGAP1, EFL1, FZR1, GNB5, ZFP90, TRIP11, TIMM8A, RABGGTA, GPATCH1, ATP23, ANKRD16, SKOR1, MZT1, GALNT18, ZNF213, DOC2A, CHAF1B, NOS2, KLF16, IFNAR1, NOS1, GPR158, BEX1, CNTNAP1, MICAL2, GH1, TAF4B, NEDD4L, INSC, EPS8L2, VAMP2, MRTFB, GDI1, RILP, IPO4, GAL3ST3, PPP1R13B, RACGAP1, EFNB2, GOLGA2, CACNB1, GGNBP2, SYNDIG1L, AS3MT, SCO1, CORO6, KLHL22, GALNT16, RAB37, ZC3H7B, KRABD4, ANKRD52, MADCAM1, ZNF772
Column: elife-70779-fig8-data2.xlsx-Raw_enrichment_results-Unnamed_428
Caption: of the adjusted p-value of each term. See also Figure 8—source data 1 and **Figure 8—source data 2**  Enrichment results of the genes in the consensus module (colored ‘turquoise’)

Genes (323): DOK6, GPI, FADS6, UTP4, NAPB, FBXO33, SVIP, EFL1, GCHFR, STXBP6, LYSMD4, CDKN2D, DEGS2, BMAL1, CDR2, ZNF367, B4GALT5, MTMR4, ZNF74, ACAD8, WSB2, MAP1S, CNNM2, SLC6A4, B4GALNT1, HAPSTR1, PPP1R9B, PDE4A, AREL1, GATD1, TP53TG3D, CDC50B, TLCD3B, CSNK1D, GRIK4, RAB22A, FKBP1A, TMTC1, DHRS11, HSPA5, MC1R, KPNA2, FJX1, SCO1, C11orf87, PNMA1, CRB3, DLGAP1, TM6SF2, MED9, CDC123, FNDC3A, DACT1, GPRIN2, ZFY, FBH1, TMEM184B, TMEM121B, TMEM38A, CHRNA7, PI4KA, ALKBH8, FBXO34, NPTX1, CASK, GFRA1, ZCCHC3, RAB26, MAP3K10, PRKACA, CX3CL1, VAC14, MC4R, RNMT, PSD, VWCE, PRIM1, RAB18, CABLES2, ARPP19, MTFMT, ZNF774, TCEAL1, METTL2A, MAGED1, IGSF22, CDH3, FMNL1, PPP1R3F, GSTO2, ALG12, PRMT8, CHRM1, XRRA1, PNMA8C, PTCHD1, SPTLC1, ASIC1, CSNK1G2, CA12, ZNF512B, NUP50, HEXIM1, STRN3, CLCN4, PIK3R2, RHNO1, ZNF25, SIX4, SF3B2, NEFH, ZNF69, CCNY, SCN4B, TMEM268, CLEC16A, CILP2, KCNN4, PKD1, RABGGTA, SESN3, FBXL19, CRIP2, NELL2, CABIN1, CCDC92, HCN2, ZC3H7B, CES4A, TBC1D3L, MYO5A, SGSH, C17orf100, USP47, FGF22, ADRA1D, HTR2A, LTBP2, ITGA3, KCNJ4, C16orf95, KLF5, KCTD1, CMAS, VMA12, DRG1, GPR83, FXYD7, CDHR1, FDXACB1, RBM11, NUAK1, UBE2I, MBD1, DDX3Y, BRCC3, VPS11, ZWILCH, DET1, DIRAS1, ARSG, ZNF668, UTP14A, KRT23, TRUB2, SLC24A2, ZFP92, SYT15B, ST8SIA2, TCEA2, GPR176, FZR1, ZNF174, MPP1, KBTBD3, SLC32A1, ARMCX1, TMEM229B, FHIP1B, PDCD7, CYP1A1, ADAD2, DYRK1A, MAP3K14, SNCG, ASPDH, MEIOB, SPPL2C, BRMS1L, THYN1, LPIN2, SUGT1, GNAZ, DBNDD1, ZSCAN2, EIF1AX, ARNT2, ZIK1, GLB1L3, SACK1G, ABCB9, SRC, SLC16A7, NUDT15, PGAP4, CHORDC1, SFXN3, HTR7, BMERB1, GAD2, KCNC3, TDRD9, RANGRF, INTS5, SIM2, ZNF814, CHRNA3, RAD51, AACS, LGMN, UNC13A, NALF1, LRRC55, SLC17A7, STIP1, ADPRM, LOC102724594, MAST1, MED6, MPP3, BAIAP3, MYO15A, KSR2, UNC79, LRRC37B, COG1, TIGD3, AVP, AP3B2, DESI1, PACSIN2, AIFM2, LBHD2, BAIAP2, SEPTIN6, GABRB3, GJD2, CPEB1, FIBCD1, MFSD12, CCDC188, THOC5, PTGES3L, TESC, HNRNPL, CNIH2, RERG, HACD3, SLC39A9, RAB40B, GSE1, SLC35C1, BBIP1, DKC1, TTC9B, UBL3, ZNF134, PBX4, LDHC, ADNP, NIPSNAP1, KCNQ3, CALHM1, DEPDC5, KLHL13, DPF1, ATXN7L3B, PTGES3, GGT7, KATNAL1, CACNG1, FOXJ2, HES7, HDIP1, RCOR2, H2AJ, PARN, PDXDC1, KIAA0753, PNCK, ZNF57, HCN4, PITPNM1, RTN4RL1, TMEM106C, CSTF1, SYN1, GSK3A, BIRC2, POLRMT, NPHS1, YPEL1, SORD, SEL1L, DTX1, NR4A1, ZNF570, FBXL20, VAPB, KCNQ2, DNAJC28, CS, MYG1, GMPR2, DDX25, TEF, AP1S2, SLC25A25, FAM222B, AKR1E2, C11orf58, GSKIP, GLCE
Column: elife-70779-fig8-data2.xlsx-Raw_enrichment_results-Unnamed_429
Caption: of the adjusted p-value of each term. See also Figure 8—source data 1 and **Figure 8—source data 2**  Enrichment results of the genes in the consensus module (colored ‘turquoise’)

Genes (319): TAOK3, UPF3B, RTN4R, CAMK1D, CIC, TANGO6, OSBPL8, ANKRD26, TMLHE, JOSD1, MPP2, VSTM5, TLNRD1, CASKIN1, SIRPA, MAP3K14, ACOT9, RRN3, ZNF33A, BTBD2, TBCEL, CELF2, KAZALD1, TAFA2, MAPK3, CDADC1, CIAPIN1, SMARCD1, ARSG, ARMH4, SCARF2, ADGRL1, AP4S1, AGAP2, SYNDIG1, PDGFD, MFSD12, RBM11, SRPRA, ADPRM, HACD3, BCAS4, SLC26A11, GARIN5A, TTC9B, EEF1A2, GID8, ARHGAP20, RAB39B, GLB1L3, LIG4, MAGED4B, MPZL3, MAPK1, LRRC37A, RTN4RL2, DKK3, STK26, MAP1S, RASGRF1, PPM1E, ORC6, CNMD, MIP, SPRED1, ASB7, ASB2, PEX26, ELK1, FAM209B, NIPSNAP1, SACK1D, SLC38A6, TLE5, WARS1, UBE2L5, ST8SIA1, PTPRM, PIP5K1C, HSD11B2, LBHD1, SUCLA2, FBXL15, SGSM1, RERG, DDX3Y, ALDH1A2, POLRMT, PITPNM2, STX1B, ABCC1, PSMD3, TTC12, SPTY2D1, NEU3, FLOT2, GLCE, CARM1, BCR, BAIAP2, ATP2B3, CRY2, FOXK2, TRAPPC6B, SOCS7, AASDHPPT, INA, KIF11, RNF152, POMT1, MAST3, EIF2AK4, CALR, RAB3A, IARS1, LSM14B, HABP4, B3GALT5, ARL17A, ZNF134, NF2, HOMER2, SLC37A1, ZNF592, COL2A1, SYNGR3, MPP1, PNMA8B, DPAGT1, UBOX5, TG, ESRRB, PRSS8, RTN3, LOC102724594, SHOC2, SLC27A4, DESI1, MAP2K1, DHPS, SPMIP5, WDR44, ELMOD1, FMNL1, NRSN2, AP3B2, ZSCAN18, TGM1, CALCOCO1, ARG2, CEND1, MTHFD1, SCAF1, SELENOV, DOC2B, UNC45A, ACYP1, SORCS3, FAM174B, EXOSC6, TTC9, PBX4, NIPA2, PIWIL4, CDKN2D, YWHAH, SNAP29, GSS, FAM219B, ARPP19, RIC8B, TEF, ZNF529, KRT18, EIF5, KCTD2, NETO2, SGSM2, DDX54, PTPN5, CCDC34, RHOV, PRIM1, MRM1, NPTXR, PTGES2, XYLT2, SYAP1, CBLN2, FMN1, NOP9, DLG4, COG1, HLCS, MOAP1, RUNDC1, LOC122526780, GLB1L2, FBXO21, SYT15, SLC38A1, MPPED1, WSB2, NDEL1, RAB9B, CNTN5, NEURL1, LRRC4B, SAMD10, CCKBR, RAB26, CAPRIN2, RHOT1, C16orf95, FANCM, MIEF2, ELAC2, TBCD, PDCD2L, L1CAM, UCHL3, RNF20, INSYN1, MESP1, HS3ST2, TLK2, RHBDL3, LRIT2, KIF23, RAI1, TUBB4A, ATF7IP2, LRRC10B, CILP2, KCNN1, SLC9A7, LCTL, USP27X, M6PR, CRHR1, LRRC4C, ZNF597, LYPD5, MLLT3, GABRG3, RNF112, NCR3LG1, PACS1, SIN3B, HSPH1, KCNG1, PLEKHA5, PDCD7, PROSER3, MPP7, FLRT2, UNKL, ZNF671, SNN, CPEB1, KLLN, HERC1, VRK1, GCHFR, PFAS, DAAM1, MEI1, TSPAN9, PLEKHD1, SAMD14, PRR14L, CALML3, MISP, TMEM132C, ZNF91, OTUB1, ESCO1, B4GAT1, SCYL1, VSTM2L, WFDC1, CDH2, ASPG, KRT17, FSCN2, EPB41L3, RAB37, MAPK8, PANX2, GART, ACY3, MBD2, PARP11, HCCS, THOP1, FNDC3A, DPF1, ZNF248, LRRC20, CHODL, ACAD8, ZNF410, FBXO31, PSMD12, PRNP, KCNK4, NOVA1, ARMCX3, DUOX2, ASTN2, MAPKAP1, PALM, VAPB, BTBD10, SPINT2, CALB2, SDR9C7, SPTBN4, GTSE1
Column: elife-70779-fig8-data2.xlsx-Raw_enrichment_results-Unnamed_430
Caption: of the adjusted p-value of each term. See also Figure 8—source data 1 and **Figure 8—source data 2**  Enrichment results of the genes in the consensus module (colored ‘turquoise’)

Genes (320): APBB1, CABIN1, PORCN, MTRFR, KSR2, PVALEF, TOM1L2, RBM12, C10orf95, YBX2, SLC5A3, CDC50B, TVP23A, GRIA4, ZC3H7A, MAP3K9, WDR7, HAS3, GALC, LMO7, CALM3, GDPD1, PNCK, KIF23, MUC6, PDYN, TAFA5, TCEA2, MANSC1, TUBA8, COX10, SRP54, IRS2, TMED3, CCSER2, RORA, BUB1B, FASTKD5, JPT1, MYZAP, ZNF223, PCDH8, NETO1, MAST3, VAT1, MSL3, PPFIA2, RDH11, CASKIN1, NOVA1, RELCH, DENND5B, WDR25, PIGS, PGRMC1, DBNDD1, SPOCK2, RNF215, VPS18, PANX1, ZCCHC18, TMOD1, SLC7A4, TRIM32, ST3GAL1, CARM1, GINS1, MAP3K14, ELAC2, PBX4, FNDC3A, ARL17A, SCRT2, TAOK3, GDPD5, NF2, RANGRF, MED31, MDGA2, PIK3R2, ALPK3, CDADC1, SNAPC2, FAM156A, FOXRED1, CELF5, CILP, ADRA2A, RAB12, HDIP1, SORL1, KCNA4, DNM1, RNF113A, LRRC49, MNT, ZNF222, PRMT1, ERVK3-1, UBR7, SHANK3, DNASE1L1, KIRREL2, RBBP7, SLC1A6, SREBF2, SPRYD3, ABHD8, SLC23A2, MSL1, KPNA3, ZNF74, VSTM2B, ZDHHC13, MEX3B, GLB1L2, DHRS13, RSPH14, GLB1L3, SLC47A1, PDCD11, ZBTB25, YWHAH, LSM12, ASB8, CATSPERZ, GRK3, LRRC4B, SLX4, TTI1, KLHL22, ZSCAN1, ZNF48, TMEM25, GNAS, XYLT2, SSTR2, DRD2, SCARB1, PBX3, HSPH1, RAB40B, NPTX1, NUDT10, NPIPA7, RPH3AL, TMEM145, CLCN7, RMC1, TMEM179, PRDM4, SPRYD4, JPH3, FAM161B, NCAM2, MARCHF9, CABP7, KL, CSNK1G1, SORCS1, CCND2, C2CD5, ERCC6, CDK16, TM2D3, RAB39B, NAB2, PKNOX1, STAMBPL1, CATSPERG, YIPF2, TAC3, HIPK4, ZNF567, SLC30A4, FBXO33, MLST8, SPRY3, ATP9A, ZNF821, TRIM72, KLC2, CMAS, TVP23B, STOML1, RPP25, SLK, RCCD1, API5, ZNF25, BTBD1, ABCC1, TSLIG3B, CBX7, JKAMP, RAD23A, CYB561, CACNA1G, PDE1B, CCDC177, NYNRIN, SNX32, MESP2, LRRC28, ESRRB, UPF2, TRMT61A, COCH, GUCY1A2, OTUB2, ENTREP2, DNAJC5, SLC35F2, PLPPR3, HOMER2, AMIGO2, SIK2, LETMD1, AAGAB, PIP4K2B, PARP11, ATP6V0D1, HSPA12A, RHOV, PALM, ZNF554, BTRC, BCL11B, KLHL9, HS6ST2, MASTL, POLR2C, MATK, GRIN3A, ADCYAP1, TUBGCP5, DNAL4, ARSG, ZNF181, AARS1, ITFG1, COPB1, PTPN20, AP3B2, TNPO2, WNT3, ZNF668, LRRC37A, SESN3, SPINDOC, GLT1D1, TJP3, PLEKHA5, HAP1, CENPP, PPM1H, NTHL1, ZNF551, RAE1, C2CD2L, USP25, MAPK8IP1, WAC, IGSF5, KCNN1, GPRASP1, PNPLA5, SYT7, EXOC6, KCNJ11, ZNF33B, C17orf75, CHRNA4, B3GAT1, CRHR1, CCDC3, DAAM1, SLC29A2, TMEM200C, RAB37, B4GALT6, RFPL2, MAP2K1, LCTL, PDE4C, GLE1, HRH3, KCTD2, ZNF682, DYRK1B, LRRN4CL, CIPC, EIF2S3, DYRK1A, STIP1, PGBD4, MAPK8IP3, TOP1, SUDS3, MISP, RHBDL3, MEI1, EGLN2, ARHGDIA, ANKRD16, RALBP1, MYH10, USP31, SYT3, RBM11, BMAL1, IGSF22, ZDHHC5, MEAK7, RAPGEF1, GAL, AP3D1, ACACA, TRPC6, RITA1
Column: elife-70779-fig8-data2.xlsx-Raw_enrichment_results-Unnamed_431
Caption: of the adjusted p-value of each term. See also Figure 8—source data 1 and **Figure 8—source data 2**  Enrichment results of the genes in the consensus module (colored ‘turquoise’)

Genes (318): MEGF8, SENP3, REPS2, ACE, TOLLIP, RCVRN, SUDS3, MICU1, CUL2, CABP7, RPRML, MTCL1, APP, GDE1, THAP10, PLPPR3, WNK2, AKAP10, PPP1R1A, MAPK8IP3, CHAC1, COCH, TMEM106C, DDA1, NR2E3, C17orf75, TADA2A, TRAP1, PLBD2, ZFR2, FERRY3, SPTAN1, SCAMP5, ASB2, PCP4, PGBD4, HPRT1, DLEU7, TTC39C, BTBD10, ARMC7, EPB41L1, PGP, HSD17B12, CALHM1, ZNF778, KLHDC4, ALG12, PMEPA1, ST8SIA3, CALCA, GID4, DAGLA, SLC6A15, CHTF8, NXPH4, GNG7, GNAZ, SACK1G, KLK7, USP25, USP11, CDKN2A, BCAT1, TMEM191C, DOK4, NAB2, BEX1, TDRD9, CDK5R1, AZU1, CEP170B, LPCAT4, TMLHE, MYCBP2, SEC61A2, ZNF626, RALGPS1, RTN1, EDN3, ISLR2, DPY19L2, GLS2, MLST8, NTRK3, FBH1, FADS6, SMIM45, G6PC3, CRHR1, COQ6, MATK, BRI3BP, CNIH2, SEPTIN6, TOM1, XPNPEP1, C15orf61, SPTB, RASGRP1, FGF8, MAP3K10, PLCXD1, ATP23, SCARF2, PDE4C, ATP6AP2, COG1, ACLY, ALDOC, MINAR1, TM2D3, DCLRE1A, NUDT11, PTPRM, NPAS4, OGDHL, CCDC184, PIF1, COX10, WIPF2, GPR83, PAFAH1B1, PDZD4, VAPA, CTXN1, NDEL1, ADORA2A, PKD1, GNG3, STXBP6, WSB2, BRINP1, MYADML2, TRIM3, SYNGR1, ZWILCH, NIPSNAP3B, GTSE1, SEZ6L, CMAS, ADAM21, HACD3, CCND2, CREBL2, RAB3A, LZTS3, ARHGDIG, AMN1, TIMM29, TMEM191B, ZFAT, ZNF154, DACT3, DNAAF2, HINFP, DDX10, ZNF829, CBX6, TNFRSF11A, LANCL3, NEURL1, DGKZ, LASP1, BEGAIN, CDS2, OLFM4, GLB1L2, TMEM255A, GGN, MISP, EVPL, TJP3, ZNF512B, CLTC, SYN3, ESRRA, ALDH1A2, SSBP4, SHANK1, NCAM2, ZNF574, ZSCAN22, NBEA, MAGEL2, DCAF4, PRDM15, CHAF1B, CA10, TMC2, CLEC16A, ZNF329, MAST3, TCF20, VAC14, TNFRSF13C, NACC1, ZNF223, ZW10, EEF1A2, AAGAB, IQSEC3, GSTO2, TMEM132D, MARK2, SLC32A1, B3GAT1, SNCG, INSM2, CEP126, AKAP8, ALKBH8, PRSS36, CSRNP2, GOLGA2, TRAPPC2, DUT, CENPV, MAP6, ST8SIA1, TPM1, CCDC157, HOMER2, BMS1, ZNF57, DRG1, ZFP91, SEZ6, GPR173, OPTN, PSMD7, ARL14EP, SSTR2, PDZD8, FSCN2, PRC1, USP22, MPP3, ZNF382, CFAP119, EFL1, C17orf100, PARD6A, ZFP64, CYP26A1, IFIT1, XKR7, UBASH3B, NCBP1, ARCN1, CPT1C, LRFN5, GAREM1, PTGR3, TBCD, JKAMP, OPRL1, IGFBP6, NGB, SLC68A1, GSPT1, TESMIN, SYT15B, WSCD2, GDI1, ZNF235, RRP1B, PYDC1, EARS2, RPTOR, ZNF14, CACNA1G, SPTBN4, ZNF33A, MSANTD4, YIPF2, VPS18, P2RX6, RADX, DDX24, NSF, WAC, TM6SF1, NETO2, PHKB, RNASEH2B, SBNO1, C11orf68, LIAT1, RTBDN, USP10, CYP46A1, PIM2, SPATA7, DMKN, ACTN1, NOMO3, SETX, SRRM4, MTHFD1, BTBD1, GDPGP1, FDXACB1, NTHL1, PTPRT, NELL1, CCNE1, PTPN5, KCNK4, FRY, TIRAP, ARHGEF7, DOC2B, CDADC1, IRF2BPL, ABCC8, AKAIN1, FAM110A
Column: elife-70779-fig8-data2.xlsx-Raw_enrichment_results-Unnamed_432
Caption: of the adjusted p-value of each term. See also Figure 8—source data 1 and **Figure 8—source data 2**  Enrichment results of the genes in the consensus module (colored ‘turquoise’)

Genes (318): NMRK2, ZFYVE1, KCNG2, PYDC1, FLCN, NOVA1, PACSIN2, LCTL, AP2A1, CHRM4, C2CD5, WIZ, ZNF584, RNASEH2B, CACUL1, ARL17A, CA12, MIS18A, NAPG, INHBE, KHDRBS3, NDN, LTBP2, ARFIP2, KL, MAST1, ZER1, ASMTL, DKC1, RASD2, PPM1H, ZSCAN2, ZNF671, CPNE7, MCAT, NCAM2, CERK, BAIAP2, LONP2, RAB12, IER2, SOX1, ATRNL1, USP9Y, DDX24, RCOR2, DGCR6, TM6SF1, NOTUM, B4GAT1, SENP8, ALKBH5, CDC6, RAB15, ABCG4, TSHZ3, DDX3Y, MCU, LASP1NB, STN1, PDGFD, SPRED3, PHLDB3, USP22, RNF112, G6PD, GLG1, INTS6, OSBP2, LOC102724594, KRAS, GNAL, AHSA1, SCML2, KBTBD3, RAB22A, HSPA14, CD82, VSTM2B, RAD51AP1, DDX55, FSIP1, GRIK1, CIT, ITPKA, INCENP, TOM1, UBE3B, ZNF682, ESYT1, ULK3, SMIM45, RNF157, MPP2, BRSK2, HS3ST3B1, MAP1S, ACR, ZNF829, TRUB2, STMN3, EIF4ENIF1, TIGAR, SIM2, CPEB1, MYG1, RAB26, CA10, TOX2, SLC37A1, SRRM4, SMARCA4, B3GAT1, KIRREL3, BCO2, ZNF774, NOP56, ATCAY, C11orf71, SYAP1, COL2A1, KCNJ12, OTUD5, DET1, CDH7, LPCAT4, PTGES3, DLG4, FBXL19, ZNF41, PANK1, ADCYAP1, PELI3, PRPS1, ITFG1, REX1BD, STRN3, CATSPERZ, GRB2, CFAP410, RTF1, BIRC2, DNAJC24, NR2E3, IGHMBP2, ZBTB25, SSBP4, WNT3, RNPS1, ZNF324B, UBE2L3, SMIM10L2B, CCDC86, ARHGAP20, ZNF77, KCNH6, BTBD1, KLK10, PHLPP2, DDX6, ACTR1A, PGAP6, MGAT3, TSGA10IP, TSPYL2, C15orf61, ZNF385C, GFOD2, COG1, DNAAF9, ZNF585A, CTU2, APPBP2, ZNF286A, TDP1, DLK1, KPNA3, TAF4B, DUSP14, LDAF1, TOM1L1, PARG, NXPH4, CDC123, RAP1GAP2, ELMOD1, EML1, KRABD4, RET, UBFD1, ZNF843, DEDD2, ZNF33B, ANO5, CYP24A1, KPNB1, PGP, BICD1, MED16, KANSL2, NEURL1, MAPK8, PVR, FBXO22, TMEM59L, PI4KA, TTC9B, GARNL3, KLLN, IQSEC3, PCDH20, MC4R, KCNC1, LIPC, FAM222B, RAB3A, NPAS1, COPS2, CABIN1, SSTR1, GIT1, CIPC, CDKN1B, SMARCA1, SV2B, LTBP4, UPK1A, PKD1, NANS, KITLG, FAM120A, ZNF233, CELF2, KCTD2, PIWIL4, FBXW2, INSC, PSMD11, PDCD7, TAOK3, KATNB1, MAGED1, ASPG, GJD2, CBX7, NPIPA9, RPS6KA4, PLPPR3, AHNAK2, PPP1R16B, ZDHHC13, TM9SF4, TTC9C, ASPHD2, JHY, TIMM29, EPB41L3, RCVRN, DLGAP4, RBP4, TSC1, NPEPPS, SORCS3, POU6F1, ASXL3, FAHD1, CHGB, TSPAN7, ADCY9, DGAT2, RSPO4, COPB1, SAMD10, ARNT2, SLITRK1, CCDC157, MTHFD1, HDAC5, MRTFB, GSE1, RIMBP2, CDT1, ERC1, RPH3AL, PPP4R4, ST8SIA1, UTP4, TMEM191C, THOP1, LSM14B, ADAMTS10, SMNDC1, FXR2, ASIC2, DCLK1, NPM3, SIX4, MED6, RMI2, UPB1, HRK, ZFR2, ATL1, MDGA2, MAP2K5, PRDM15, AACS, ELAVL2, TAL2, VPS53, UPF3B, ARHGDIA, GALNT16, MAP2K1, BAHD1, TRAPPC6B, KICS2, CCNY
Column: elife-70779-fig8-data2.xlsx-Raw_enrichment_results-Unnamed_433
Caption: of the adjusted p-value of each term. See also Figure 8—source data 1 and **Figure 8—source data 2**  Enrichment results of the genes in the consensus module (colored ‘turquoise’)

Genes (318): FBXW8, GALR2, FAM219B, MARS1, ZP1, REXO5, RORA, ANKRD27, MAP3K9, CCNA1, SEPTIN3, PIGQ, CALCA, KPNB1, CDIP1, NUDT4, DUSP8, TMEM59L, TLE5, PTPRA, PVALEF, STAMBPL1, SKOR1, SIRPA, EFCAB5, MESP1, RINL, RNF152, UTY, KIF20B, DGCR2, DUSP5, TTLL12, HSPA8, BCAT1, KCNJ1, DTWD1, FOXRED2, STN1, LGI1, C2CD5, ERC1, SORCS1, TPCN2, MED9, ZNF821, GRIPAP1, NRXN2, SFXN2, STXBP1, NUMBL, RCN1, PDE4C, RPAP1, CALCOCO1, WASHC2A, HERC1, DUS1L, ADAMTS13, TUSC1, DDX28, RYR1, SESN3, CBFA2T3, TUNAR, KICS2, CACNA1A, MMP17, RAB40C, ZNF286A, KRT222, SPATA2L, FADS6, DCTN5, UBE2L3, SERPIND1, WNT11, NIP7, DOK5, NMRK2, NHS, HACD3, ANKRD52, XPOT, MAP2K5, ATP2A2, FBXO33, HIPK4, CDC50B, PDGFD, SMIM10L2A, PHKB, UPF2, DNAJC5, ZNF132, STX1B, AKAIN1, CABLES2, CCDC32, MIEF1, C16orf95, USP22, RNF215, ZW10, RTL1, CALM1, CBLN4, PVR, BICDL1, AP1M1, SLK, AFG3L2, N4BP1, GPHN, RBM11, EPOP, MAFG, CACNB3, HLF, SLC5A2, SLN, SNN, PKNOX1, SYNGR3, PRIM1, CDIN1, AZU1, LRRC57, ZNF554, DNM1L, ZNRF1, SNRPN, CRTC1, SGSM1, IKBKG, AP4S1, JAG2, PARP6, NMT2, DCUN1D2, TAFA5, CORO2A, SIK2, TOMM40, NIN, AMBRA1, PLXDC1, VAPB, HLCS, ADAMTS5, TTLL1, C19orf12, DEGS2, SPTB, TM7SF3, WNT3, FANCF, FBXL14, KCNN1, SENP8, PLCXD1, ATP7B, MAGED4B, ZNF843, PAK3, TBC1D13, ESRRA, GRIA4, RIMS4, OPRL1, CEMIP, ZNF324, SYN1, GFRA1, EFNB3, AAGAB, ZDHHC22, MPP1, RNF113A, R3HDM2, LOC102724200, KIF3B, RASD2, NLGN4X, ZNF592, FAM234B, DPP3, MIEF2, TIAM1, GLT1D1, PISD, ZWILCH, TRPM2, PROSER3, RAB14, CIT, MBTPS2, ZNF626, ATRN, AP3B2, TMEM179, SLC4A8, TBKBP1, TOP1, RALBP1, P2RX5, YBX2, ZSWIM9, ATP6AP2, GALNT8, ZNF559-ZNF177, IQSEC2, RAD51D, RADX, ARMC7, PGP, SEC23A, AASDHPPT, URB1, NOS2, NOL4, PPP4R4, DNAAF2, EEF2, TTC19, RNF26, ZNF875, NDUFA9, KCTD1, SLC29A2, GAS7, SLC25A14, HRH3, ST8SIA2, HYOU1, TMEM266, PARN, SYNGR1, TM6SF1, ZNF25, R3HDM4, EIF1AD, SLC27A4, TRMT6, PDZD9, ZNF575, CAMK1D, FLOT2, CADM1, NPIPA9, GSK3A, ZNF587B, DSN1, NCR3LG1, GEMIN4, SMARCA4, KCNH4, SUDS3, NELL1, BCAS3, FAM135B, ATF5, TMEM200C, EIF3A, BMS1, COCH, WDR74, MAB21L1, ALKBH1, HROB, RNASEH2B, INPP5J, SLITRK5, CDK5R1, ALG11, ADORA2A, COX11, ECD, AKAP5, ZNF248, TMX3, GJD2, CASKIN1, UNC45A, CFAP20, KCNIP2, RNPS1, GPR176, LSM12, ZBTB7A, ZNF169, PLEKHD1, TIMM10B, SLC66A2, CDT1, MN1, RASGEF1A, ABCA3, PFKM, IGLON5, SPC24, RAD23B, RIOX1, ZSCAN2, FARSA, SERGEF, INTS5, PRPSAP1, GH1, GNAL, KLHL1, IQSEC3, ERCC6, OTUB1, TSPAN18, LIAT1, MAPK1, USP11
Column: elife-70779-fig8-data2.xlsx-Raw_enrichment_results-Unnamed_434
Caption: of the adjusted p-value of each term. See also Figure 8—source data 1 and **Figure 8—source data 2**  Enrichment results of the genes in the consensus module (colored ‘turquoise’)

Genes (314): SSBP4, SLC35F2, PIP4K2B, ASB8, LONP2, NAB2, LRFN1, HAUS2, RASGRP2, CLPTM1, KRT17, TERF2, CSNK2A2, TNFRSF11A, XRCC1, R3HDM4, MRPL10, ZBTB7A, GGA3, ALG11, JPH3, FAM174B, FKBP11, KBTBD3, PDXK, SEC14L4, CALR, RAB39B, RGS6, U2AF1, ACP2, ARG2, HOMER3, RAB40C, CDH2, CCDC3, GRIN2B, SCN8A, RUSF1, ANAPC7, YWHAB, TMEM200C, PEAK1, TEDC2, SPRED1, NTHL1, KLHDC2, LDHC, ZNF714, ZNF592, KISS1R, MGRN1, DACH1, ADISSP, EEF2K, GNAS, ASIC2, ZBTB45, ATP6V0A1, TLK2, ANO1, ARSF, SRC, SLC39A6, ZNF33A, SEC61A2, TLNRD1, GPC3, RET, GCHFR, CASK, TMEM97, RPS6KA4, CLMP, RCCD1, RAE1, C20orf203, LRRC37B, SAMD10, TRAPPC6B, CCDC177, WNT5B, BCAT1, ZNF426, LRFN5, DKC1, CBLN1, ZNF778, AFF2, USP2, HS6ST3, FGD1, VPS53, GABRB3, NUDT14, ZNF57, SPMIP5, MCAT, ADAT1, SEZ6, CAPN5, PLAA, SYNJ1, TBKBP1, KRAS, GPX2, FTSJ1, GRK5, TMEM132D, NRXN3, STK35, PPP3CB, TCP11L1, ZNF41, HLF, ASAH2B, VAPA, CSNK1D, ABITRAM, GLCE, ALPK3, SOHLH2, MAP2K5, CRTC1, AURKA, KCNK9, ARMH3, RBM20, TESC, TRPC5, MTFMT, TCF20, TOMM40, MTHFD1, KCTD17, GALNT8, ADSL, GRK3, KCNA1, DYRK1A, GAS6, HSP90AA1, DOLK, CAMKK1, FAM171A1, TOM1, SPTB, ABCA3, GSKIP, HOMER2, SCO1, HUNK, ABCC8, PRKCB, CEP170B, GABBR2, GID8, MEIS2, CAPN12, KCNC3, MGAT3, MMD, NOTUM, CELF6, ZNF569, SHD, ULK1, LRTM2, ZW10, RBFA, USP25, BICDL1, GUCY1A2, NPHS1, RNPS1, NRIP1, SLC35G1, PAFAH1B3, LDAF1, CS, UPB1, TMUB2, CNMD, ZNF610, ZDHHC24, SRRM4, ERC1, GNA11, CST6, ZNF287, RHBDL1, EGLN2, ZPR1, RPP25, ACOT4, CLTCL1, NPAS4, GRIA4, AVP, CHMP1B, RAI1, MAP2K1, LTBP4, STRN3, DGKH, VSIG10L, SEH1L, HTR7, RAB3D, YARS2, CBX5, TMEM143, INSC, ZNF25, MLST8, UBE2O, EIF4ENIF1, PSMD7, INHBC, KRTAP5-1, ADARB1, AS3MT, ARHGDIA, EPS15L1, LHX6, TP53I11, SCARB1, MAST3, SVIP, JPT1, EIF2AK4, MPND, CCNE1, TMEM63C, ABHD12B, PNPO, XPOT, SRP54, TTC19, TVP23B, GSTO2, FLRT1, NEURL4, KPNB1, ZNF215, GLOD4, CACNB1, ERCC6L2, GLE1, PANX2, ZNF814, PRPF19, SIRT4, ELFN2, SCN4A, C1GALT1C1, SNAP29, MRPL42, TOX2, FBXL14, KCNAB3, PTPRM, PDK3, RNF157, SLK, TXNDC11, ZSWIM4, YPEL1, SLC2A6, KLHL26, RAI2, MESP2, FAM156A, ZNF239, RRN3, TFE3, ZNF324B, BSCL2, PNPLA5, TTC7B, PITPNB, IFIT1, ZNF668, TDRD12, ZFTA, OGDHL, ANO5, C15orf61, SLC27A2, KIF5A, NLE1, BMP2, CD226, STS, MED21, ZNF106, CNTN5, VPS11, TBC1D30, G6PC3, TLN2, PPM1F, SH2D3C, KCNJ12, NLK, INTS6, TUNAR, MIS18A, XPNPEP1, ESRP2, FANCA, C11orf71, DLK1, RNF128
Column: elife-70779-fig8-data2.xlsx-Raw_enrichment_results-Unnamed_435
Caption: of the adjusted p-value of each term. See also Figure 8—source data 1 and **Figure 8—source data 2**  Enrichment results of the genes in the consensus module (colored ‘turquoise’)

Genes (314): ZNF570, GSTO2, PNMA1, FANCF, THY1, ATP2A3, XIAP, DKK1, ADNP2, SPINDOC, UTP14C, NF1, LYSMD4, LANCL3, WNT5B, KLHL13, MMD, SPTBN2, MRPL10, TBC1D24, DNAJA1, SPTY2D1, RASL10B, RRP7A, TRAF3, PIN1, VAMP2, TTC5, ARIH1, TM7SF3, ST6GALNAC6, RASD2, MPPE1, VMA12, TMC2, CDC123, TTC8, STIP1, EGLN2, FIGNL2, RAB15, MAP1LC3A, SKOR1, NRXN2, EVPL, MLX, HAS1, GATC, FBXO21, KCNC1, KCNA5, SPATA2L, TTLL12, WDR24, FBXL14, CPEB3, CDH7, TXNDC16, PKD1, KIF23, RAP2A, EBP, SORCS3, CYP2C8, USP25, PRC1, MOCOS, PRR15L, RPGRIP1L, LRRC57, RAB12, YWHAH, SEC14L6, DPAGT1, SUGP2, HS3ST2, TIPE1, GNS, CAMK2G, CEP126, ALPK3, GSKIP, GPN3, MAGED2, NR4A3, AHNAK2, CYB561, AKAP5, SLC7A6, TMEM245, MIEF1, PTPA, MAFG, SYNGR4, EEF2K, VPS18, SPRED1, C11orf58, PDXK, NOG, SHROOM2, CACNA1C, RIC3, PTPRM, PGP, ZBTB45, SPTAN1, PDE1B, PKP2, ELFN2, RBM18, TLE6, NLGN4X, BTBD1, RTL1, YEATS4, ZNRF1, AKAP11, TCF25, TSC22D3, CHRNA4, DNAJC28, GARIN5A, CADM1, B9D1, MSANTD4, FAAP24, RAC3, MAPK8IP2, RHBDL1, TMLHE, BMERB1, DISP2, TMEM38A, CCNF, BMAL2, SLC9A7, C11orf71, RPS6KA5, SLC25A15, NGB, CDKL1, EDN3, RHBDL3, AP4S1, ZNF287, GNG3, ATP1A3, RAB35, ZNF239, RNF121, PRR19, CCNDBP1, SMNDC1, CLCN5, GCAT, ATP7B, CELF5, ALKBH8, TMEM97, ZNF28, PARG, INHBE, ZNF367, GABRA5, KCNJ6, CLPTM1, ZFYVE1, AFG3L2, NCAM2, ZSCAN1, IRGQ, URB1, AIRE, HSFX1, BICDL1, P2RX6, FSD1, DYRK1B, KISS1R, GDPGP1, STAC2, PAK1, ATXN7L3, GDE1, ELK1, MAP4K2, MEX3B, CSTF3, KLHL26, PUS1, ADAMTSL2, MRM3, FBXO33, MZT1, HDAC5, HPS6, ZNF208, EEF1A2, PIK3R2, PNPLA3, NTRK3, PRDM11, MAP2K5, VRK1, PANK2, HNRNPL, MINDY3, CRTC1, SEZ6L, TRIB3, GABPB1, NTN4, KRABD5, GDAP1L1, SP6, KCNA1, SCML2, TCEA2, ARF3, PLD6, GRAMD1B, PRDM10, CSTF1, PRSS8, CTU2, LRTM2, SYNE4, LCTL, RAB40B, ZNF830, PLCB1, NLGN2, NXPH4, RTTN, SCAMP5, CCDC184, ZNF33B, GRB2, UBXN6, BRI3BP, ZNF33A, TOM1L2, RDH11, CACNG3, ADPRM, PDCD7, INSM2, NDRG4, PELI3, HSPA12A, GLYR1, SPRYD4, OPTN, TSHZ3, MADD, LRRC37A3, GNAS, BTBD6, MPP1, MIS18A, RIMBP2, AASDHPPT, LASP1, WASHC2C, VAT1L, TMEM132A, FXYD6, GAL3ST3, CBARP, CPNE7, CHODL, ZNF267, MAPK1, INPP5F, COL6A1, FANCM, KREMEN1, N4BP1, LZTS3, BBIP1, CTSA, TTI1, RNMT, DNAJA4, IFITM10, CYGB, H2AJ, PCDH8, CNNM2, ZC3H7A, RAD23A, ACLY, SEPTIN5, SLC25A17, ZNF653, PLPPR2, PIP4K2C, TSLIG3B, SLC8A3, HPRT1, ARHGAP20, B4GALT6, PANK1, TRAPPC9, PPP1R37, KCNA4, PALM3, GEMIN4, NOB1, TPM1, GLCE, GRK3, RSPH14
Column: elife-70779-fig8-data2.xlsx-Raw_enrichment_results-Unnamed_436
Caption: of the adjusted p-value of each term. See also Figure 8—source data 1 and **Figure 8—source data 2**  Enrichment results of the genes in the consensus module (colored ‘turquoise’)

Genes (312): SYT13, URB1, STMN3, FHOD3, MED6, VMA12, ATL1, KIF11, CABP1, ZNF540, SLC32A1, PDPK1, CEP76, PIGS, PSMC4, RBFOX2, ZNF592, PPP1R37, KCNQ2, TAMALIN, VPS33B, RC3H2, ACTN1, SLC35D4, GABRG3, LRRC49, UBQLN2, RASGRP1, RNPS1, TMEM145, POLR2A, ZPR1, SEZ6L, WDR88, SP6, C2CD4C, ZNF774, ZFP1, SLC47A1, CYTH2, EFL1, ZWINT, RETREG3, CDK16, UBE2G1, CADM1, SLC35E4, TOX3, RUNDC3A, ZNF33B, CTSD, SHANK3, NETO1, LRRC37B, FBXL14, PPM1F, KIF23, PRDM15, ZNF529, RAB3A, DET1, CRTC1, ZNF574, GLS2, RFPL2, ST13, INA, PIP5KL1, ZGLP1, EFNA2, MDGA2, LIG3, DGKE, KLF5, TP53BP1, CAMK1D, CDT1, ZNF410, STK24, NACC1, ARHGEF25, FAM209B, CDYL2, RNF24, TDP1, KANSL2, NFE2L1, GATC, GPR137C, KLHL33, CLCN4, KIF20B, RPUSD2, TMX3, TIMM22, PAK3, SHISA9, FZR1, CKAP2, SPTB, ZKSCAN2, LYPD5, SMPD3, KCNMB4, NDEL1, CCDC88C, EDN3, ATP6AP2, AGAP4, WARS1, SPATA2L, EVPL, RALBP1, THUMPD1, FBXL16, RASGRP2, ZNF675, HSPA14, RTL6, GPHN, ZNF649, PPP2R5B, ALG11, R3HDM2, MC1R, PNPLA3, MMP17, GATD3, FAM163B, ADSL, GGT7, FBXO22, NCR3LG1, PSMD11, ARMC6, HERC1, ASB6, TRO, GNG13, BLOC1S3, AQP7, PNPO, SRP54, LMO1, NOG, CD6, BIRC2, MED21, MYRFL, DMXL2, FAM216A, PDZD8, KBTBD7, PRKACA, HABP4, UBE2Z, TMED8, NRSN2, MAP2K4, PPP1R1A, SRXN1, UNC119, ZNF267, GGNBP2, GALR2, AACS, APLP2, BBS4, TTLL1, WNT10B, METTL22, KIAA1549L, TTC9C, JAG2, AFG3L2, CDH22, CBARP, CCDC47, AP3M1, FASN, RAB26, ZER1, SHOC2, RERG, GLOD4, HSP90AA1, STX17, DUSP5, SMIM10L2B, NOTUM, ZSCAN18, FRRS1L, TLE5, AQP11, ARL14EP, CELF1, FKBP4, ASPHD2, GALNT9, PACS1, ZNF468, SHROOM2, DDRGK1, TACC2, PRRG3, KCNA5, CHAC1, KBTBD3, WASHC2A, PDE2A, PTPN5, DCAF12L2, HOMER3, POLR3E, MXRA7, MPND, SIN3B, RAB35, CACNA1C, ENOX1, NF2, CDH8, SIK2, PLD6, FTO, BMS1, AMDHD1, DDX3Y, DPP3, AMN, GDE1, SLC16A8, BRCC3, GART, CERS3, SCN4B, VRK1, TTPAL, NUDT11, GID4, CFAP410, SORCS1, CRIP2, FBXO27, SCN3B, SYNJ1, TLL2, RAB12, MARS1, GNAZ, APP, LASP1NB, ELMOD1, ANKRD27, ZCCHC12, TOP6BL, SERGEF, PIM2, TMEM191C, EXOSC6, NOS1, AAGAB, OR13A1, PTER, KCNH4, SLC25A42, GNRH2, FBXL20, CYP2A6, LOC102724200, CRABP1, ASXL3, C2CD2L, PDXP, ALKBH8, OLFM4, CACNG4, HAUS2, GRIK4, CILP, TRAPPC6B, LSM14B, RS1, KIF21A, OTUB1, LRFN5, EBP, ACOT4, RUSF1, PPRC1, FANCA, ESRRA, PAK5, PTPRS, EARS2, NTRK3, MESP1, SVIP, ARVCF, HROB, LRRC4B, ECSIT, CD27, KLHL42, SORCS3, ELAVL3, QTGAL, VPS35, IL17RA, SLC45A4, TEDC2, GLCE
Column: elife-70779-fig8-data2.xlsx-Raw_enrichment_results-Unnamed_437
Caption: of the adjusted p-value of each term. See also Figure 8—source data 1 and **Figure 8—source data 2**  Enrichment results of the genes in the consensus module (colored ‘turquoise’)

Genes (312): EIF2S1, APBA2, PHLDA2, HACD3, NKPD1, TM6SF2, CCDC3, DBH, UBE2Z, EXOC3L2, HCCS, TM9SF3, ADAMTS8, MAP4K2, AARS1, TBC1D24, ACR, ASPHD2, NEUROD2, LRFN1, SUGP2, TOR1A, CDYL2, INO80C, ADRA1D, TCF25, SIPA1L3, FSIP1, SERP2, FAABTP, ST8SIA2, NXPH3, ABCA3, PTPRO, OCEL1, MESP2, HPS4, PDZD9, CACNB3, ALDOC, CNIH2, KLK10, HEMK2, GPATCH1, PTHLH, RAD51, TBC1D25, NRGN, LIN52, FOXRED2, DHRS11, ZNF222, ESYT1, LRTM2, SLC25A25, CD27, MESP1, TANGO2, SCN2B, NUP50, AKAP10, YPEL1, ZDHHC13, SSBP4, TMEM132C, FBXO33, BCL11B, SENP8, VAMP1, ZNF845, PGRMC1, RCCD1, ADGRL1, SLC35C1, FLRT1, HOMER3, FKBP4, UBE2D1, DNAJC5, ANKEF1, MARS1, AQP3, BMAL2, CFAP410, FDX2, PLEKHA1, INSM2, SERINC3, TRIB3, ABR, JMJD6, SYT12, POLE, SHC2, TINCR, GNAZ, CMTM1, LIG3, SPIN2B, TMOD1, SCN4A, MEGF8, TTC9, IER2, LEO1, ZNF503, SARM1, VWCE, GCAT, ZNF41, MEIOC, ZNF331, HCN4, GNA11, VAPB, PUS1, CHP1, CDR2, SEH1L, KBTBD4, SUGT1, AASDHPPT, SLC2A13, PSMC1, C15orf61, CBFA2T3, ARHGEF17, ADAMTS5, REXO5, GALNT16, FLYWCH1, GRIPAP1, TMEM121B, PDCD11, TP53RK, PPTC7, SAMD15, MAGEH1, KLHDC2, RET, LMTK3, CABLES2, MAGED1, CSNK1D, USP7, PDGFD, WASHC2C, BAIAP2L2, ZFP90, KPNA2, RAC3, MTRF1, TRIM66, PDHA1, DGKE, MAP1A, PNMA1, CSNK1G1, LSM14B, KIF23, TEDC1, EPB41L4B, NR4A1, CIC, WDR25, UCHL3, GPX2, HINFP, ADRA2A, ZC3H7B, RPS6KA4, BCR, NSDHL, ELAC2, CACUL1, LDHC, SCRT2, GNG13, FBXO3, PRPSAP1, ALPK3, RPGRIP1L, CHRNA5, NMT2, TUBA1B, FLCN, GALR1, PPP1R16B, SPNS2, FANCA, B4GALNT1, THRSP, PIP5K1C, OSBP2, EXOC6, C1QL3, GLCE, CASKIN1, LARGE1, NOLC1, FDXACB1, ZDHHC24, HS3ST4, GPI, TP53TG3D, RBM12, NUDT14, INVS, B9D2, TTLL12, KRABD4, TUBG1, ORC6, IFNAR1, USP25, SLC35F2, TMEM223, KCNMB4, ADISSP, MRM3, CES5A, PTGES3, ZNF382, TMEM266, KCNJ11, CDK5R1, SUMO3, NCAN, FAM222B, TRAF3, ITFG2, PCDH20, SLC5A3, RCN1, SENP3, UBFD1, RMC1, VAPA, RAD51D, KRABD5, PRR15L, PHOSPHO1, ZNF653, ERVK3-1, SC5D, LGMN, ELK3, ZNF780A, GPRIN2, THAP10, NFE2L1, XPNPEP1, DRG2, ATP6V0A1, DCX, MRTFB, BMS1, CPEB1, UNC119B, EFNA2, PIP4P1, ACTN1, EEF1A2, ASB7, GAS7, ZNF681, METTL15, TM9SF2, EIF2AK4, FXYD2, TSNARE1, TBC1D13, ASB16, SLC25A17, GNPNAT1, NIN, FANCM, OCRL, PLXDC1, ZPR1, RABGAP1, SAMM50, LZTS3, CDCA5, UBE2I, ASAH2B, TMEM62, UTP14C, HTR7, EPB41L3, AKAP1, ARK2N, ZNF441, TIPE1, CMIP, CABP1, CABP7, RBM20, TUBB3, CBLN2, ELMOD1, KIF5A, PWWP3A, SYNJ1, PKNOX1, LBHD2, DET1, APC2, SMIM10L2A, SORCS1, RNF157, RFC5
Column: elife-70779-fig8-data2.xlsx-Raw_enrichment_results-Unnamed_438
Caption: of the adjusted p-value of each term. See also Figure 8—source data 1 and **Figure 8—source data 2**  Enrichment results of the genes in the consensus module (colored ‘turquoise’)

Paper: PMC9005191 (part 47 of 167)
